Gene lists read by software from the paper's tables and supplementary files (Rummagene). Names were converted to human gene symbols, whatever the organism studied; row order is not kept.

Genes (931): AACS, ABCC5, ABCD4, ABCE1, ABHD16A, ACLY, ACP1, ACP2, ACTL6A, ACVR2A, ACYP1, ADAM9, ADD2, ADGRL2, ADK, ADSL, ADSS2, AFAP1, AGAP3, AGO1, AGPAT5, AGPS, AIMP1, AK2, AKAP13, ALYREF, AMD1, ANAPC16, ANKMY2, ANKZF1, ANLN, ANP32E, ANTXR1, ANTXR2, ANXA1, ANXA6, APBA2, APOO, APP, APRT, ARFGAP1, ARHGAP11A, ARHGAP29, ARHGEF2, ARL4A, ARL6IP1, ARL6IP6, ARMC10, ARMCX3, ARPC5L, ASAP2, ASPM, ASS1, ATAD2, ATAT1, ATF1, ATG5, ATL3, ATOH8, ATOSA, ATOSB, ATP2B4, ATP5F1C, ATP5MC1, ATP5MC3, ATP5PD, ATP6AP1, ATPAF1, ATRN, AUNIP, AURKA, B9D1, BAG6, BARD1, BAZ2B, BCAR1, BCCIP, BCL7C, BLOC1S2, BLVRB, BMPR2, BOLA3, BRIX1, BRWD3, BTN2A2, BUB1, C11orf96, C12orf75, C19orf53, C8orf48, CALM2, CAPN10, CAPZA1, CAST, CAV2, CCDC18, CCDC34, CCDC85B, CCL2, CCNA2, CCNB1, CCNE2, CCNG2, CCNJ, CCNJL, CCNL2, CCS, CCT5, CD24, CD274, CD70, CD9, CD99L2, CDC25C, CDC42EP4, CDC45, CDC6, CDC7, CDCA2, CDCA7, CDCA8, CDK1, CDKN3, CENPA, CENPE, CENPH, CENPI, CENPK, CENPL, CENPN, CENPQ, CENPU, CENPW, CEP152, CEP20, CEP43, CEP55, CERS6, CETN3, CHAC1, CHAC2, CHCHD3, CHCHD7, CHPF2, CHPT1, CIAO2A, CIP2A, CISD1, CKAP2, CKS1B, CKS2, CLIC1, CLIP4, CLSTN1, CMC2, CMSS1, CNIH4, COA6, COMMD4, COMMD8, COPS3, COPS4, COQ2, COQ3, CPE, CRADD, CSE1L, CSNK1E, CSTB, CTDSPL2, CTNNAL1, CTSL, CUTC, CYC1, CYCS, DARS2, DBF4, DBN1, DCLRE1A, DCPH1, DCTPP1, DDX10, DDX21, DDX39A, DDX47, DEK, DENND11, DEPDC1, DEPDC1B, DGCR2, DIAPH3, DKC1, DKK1, DKK3, DNAJC2, DNAJC9, DONSON, DPYSL2, DPYSL4, DRAP1, DSCC1, DSN1, DTL, DTYMK, DUSP1, DUSP22, DUSP6, DUT, DVL3, DYNC1H1, EBNA1BP2, ECE1, ECI2, ECT2, EED, EEF1AKMT2, EEF1B2, EFCAB11, EIF2AK2, EIF4E, EIF4EBP2, EIF6, EMC1, EMC9, EMG1, ENC1, ENOPH1, ENSA, EPHB2, EPS15L1, ERI1, ERLIN1, ESCO2, ESD, ETV1, EVL, EXO1, EXOSC2, EXOSC8, EXOSC9, EXT1, EXTL3, FAM111A, FAM111B, FAM162A, FAM216A, FAM53C, FANCB, FANCI, FARSB, FBLIM1, FBXO5, FH, FIGNL1, FKBP3, FLNA, FMNL2, FTL, FUT8, FYN, GAA, GABARAPL1, GADD45A, GAK, GALNT10, GART, GBA2, GCLM, GCSH, GEMIN6, GFRA1, GGCT, GINS2, GKAP1, GLG1, GLIPR1, GLO1, GLRX3, GMIP, GMNN, GNG12, GNG2, GNS, GPATCH4, GPD2, GPN1, GPN3, GPT2, GRINA, GRIPAP1, GRN, GRPEL1, GSN, GSTCD, GTF2F2, GTF2H3, GTF2H5, GTF3A, GTF3C1, H1-2, H1-3, H1-4, H1-5, H2AC11, H2AC12, H2AC13, H2AC15, H2AC16, H2AC17, H2AC20, H2AC21, H2AC25, H2AC4, H2AC6, H2AC8, H2AZ1, H2BC11, H2BC12, H2BC13, H2BC15, H2BC17, H2BC18, H2BC21, H2BC26, H2BC3, H2BC5, H2BC9, H3C1, H3C10, H3C11, H3C12, H3C13, H3C2, H3C3, H3C6, H3C7, H3C8, H4C1, H4C16, H4C2, H4C3, H4C4, H4C5, H4C8, H4C9, HACD2, HAT1, HAUS1, HAUS2, HCFC1R1, HELLS, HERPUD1, HES6, HJURP, HLA-A, HLA-B, HMGB1, HMGB2, HMGN2, HMMR, HOMER3, HPRT1, HSDL2, HSPA14, HUWE1, HYOU1, IAH1, ID1, IDH2, IDH3A, IER5, IFIT5, IFRD2, IFT22, IFT25, IFT56, IGF2R, IGSF3, IGSF8, IKBIP, IMPDH2, ING4, INSM1, IP6K2, IPO5, IPO7, ITGAE, ITGB1BP1, ITGB3BP, ITPRID2, ITSN1, JADE1, JUND, KCTD9, KDM4A, KDM5B, KDM5C, KIAA0319L, KIF14, KIF18A, KIF20B, KIF23, KIF5C, KLHL24, KLHL4, KNL1, KNSTRN, KNTC1, KRABD2, KRT81, LACTB, LAMB1, LAMC1, LARP6, LDB1, LDHA, LDHB, LGALS1, LGALS3BP, LGMN, LIMCH1, LIN9, LNPEP, LPAR2, LPP, LRR1, LRRFIP2, LSM12, LSM3, LSM5, LSM6, LSM7, LSS, LYAR, LYPD1, LYRM4, LYSET, LYSMD3, MACF1, MACIR, MAD2L1, MAGED1, MAGEH1, MAK16, MALSU1, MALT1, MAN2B1, MAN2C1, MAP1B, MAP2, MAP2K3, MAP4K4, MAPK8IP1, MAPKAPK2, MARCHF6, MARCKSL1, MAST2, MBNL1, MBTD1, MCM4, MCM6, MCM8, MCMBP, MCRIP2, MCUB, MDH1, MEA1, MEIS1, MELK, METAP1, METAP2, METTL26, METTL5, MGME1, MGST1, MICOS13, MIF4GD, MIMS1, MIS18A, MIS18BP1, MIX23, MMP2, MOGS, MORN2, MPHOSPH9, MPP1, MPRIP, MRM2, MRPL1, MRPL11, MRPL12, MRPL15, MRPL21, MRPL24, MRPL33, MRPL36, MRPL40, MRPL51, MRPL57, MRPL58, MRPS17, MRPS18B, MRPS18C, MRPS23, MRTO4, MSH2, MT1E, MT2A, MTHFD1, MTLN, MTRFR, MTRR, MTURN, MXI1, MYCL, MYL12B, MYO6, MZT1, MZT2B, NAA15, NAA50, NAP1L1, NCAPG, NCAPG2, NCEH1, NCK2, NCSTN, NDC1, NDC80, NDUFAF2, NDUFAF8, NDUFB6, NDUFC1, NEDD4, NEK2, NEMP1, NES, NEXN, NFE2L1, NFU1, NIP7, NIPSNAP2, NISCH, NME3, NOC3L, NOP16, NOP56, NOP58, NPM1, NQO1, NREP, NTAN1, NTAQ1, NUCB2, NUCLEOLIN, NUDCD2, NUDT15, NUDT2, NUDT5, NUDT6, NUF2, NUMA1, NUP107, NUP155, NUP35, NUP37, NUP43, NUP54, NUP85, NUSAP1, OGFRL1, OIP5, OPHN1, ORC3, ORC6, ORMDL2, ORMDL3, OS9, OSGIN2, P3H1, PA2G4, PAICS, PAM, PAPSS1, PARPBP, PBK, PCBP4, PCDH10, PCDHB14, PCGF6, PCLAF, PCNA, PDCD5, PDGFRA, PDPR, PDZD11, PEA15, PELI2, PEX3, PFDN4, PGM2, PGP, PGPEP1, PHB1, PHC2, PHF5A, PHLDB1, PHTF2, PID1, PIGK, PIK3R3, PKIA, PLCG1, PLD3, PLEKHM2, PLEKHO1, PLGRKT, PLK4, PLOD3, PLPP1, PNPT1, PNRC1, PODXL2, POLA1, POLD3, POLE3, POLE4, POLR1F, POLR2H, POLR3K, POMT1, POP4, POP5, POPDC3, POU3F4, PPA1, PPAT, PPIA, PPIH, PPIL1, PPP1CC, PPP2R2B, PRC1, PRDX3, PRDX6, PRIM1, PRIM2, PRKAB1, PRKAG2, PRKCSH, PRMT3, PRNP, PRPS1, PRPS2, PSMB3, PSMC3IP, PSME2, PSMG1, PSMG4, PTK7, PTOV1, PTP4A2, PTPN2, PTTG1, PUM3, PUS7, PXDN, PXMP2, PYURF, QSOX1, QTRT2, RACGAP1, RAD18, RAD21, RAD51C, RALGDS, RAN, RANBP1, RAP1B, RBBP8, RBFOX2, RBX1, RCC1, RCOR2, RDX, RETREG2, RETREG3, RETSAT, RFC2, RFC3, RFC4, RFC5, RHEB, RHNO1, RHOBTB3, RIF1, RNASEH2A, RNASEH2C, RNF138, RNF24, RNF38, ROBO1, RPA2, RPA3, RPF2, RPL11, RPL12, RPL14, RPL21, RPL22L1, RPL23A, RPL35, RPL39L, RPL41, RPL7, RPLP0, RPLP1, RPP30, RPP40, RPS12, RPS18, RPS27A, RPS29, RPS7, RPS8, RPSA, RRAS2, RRM2, RTL8C, RUVBL1, SACS, SAP30L, SASS6, SAT2, SBF1, SDHB, SDHD, SEH1L, SEMA3A, SERPINI1, SETD9, SFXN3, SFXN4, SGO1, SGO2, SGPL1, SHC4, SHCBP1, SHLD2, SIPA1L2, SIVA1, SKIC2, SKIC8, SLBP, SLC25A17, SLC25A25, SLC25A5, SLC2A3, SLC7A11, SLCO3A1, SLF1, SLFN11, SMC2, SMIM11, SMN2, SMUG1, SMYD3, SNAPC5, SNN, SNRNP25, SNRPD1, SNRPD2, SNRPE, SNRPF, SNRPG, SNX10, SNX24, SNX5, SNX7, SOAT1, SOD1, SOD2, SOX11, SOX4, SPA17, SPAG9, SPATC1L, SPC24, SPDL1, SPNS1, SPP1, SPRY2, SPSB3, SRSF3, SRSF7, ST3GAL2, ST3GAL5, STAMBP, STAT2, STIL, STOML2, STRIP1, SUCLG1, SUMO3, SUN1, SUPT5H, SYNCRIP, SYNRG, SYT1, SYT11, TAF1B, TAF9, TAF9B, TATDN1, TBC1D2B, TBC1D9, TBL1XR1, TEX30, TFAM, TFB1M, TFDP1, TFDP2, TFRC, TGDS, TGFA, THG1L, THOC7, TIMM10, TIMM21, TIMM8A, TIMP2, TIPIN, TLE1, TMA7, TMEM106C, TMEM126A, TMEM126B, TMEM141, TMEM14A, TMEM14B, TMEM158, TMEM60, TMTC4, TNFAIP1, TNFRSF12A, TNRC6B, TOMM22, TOMM6, TOP2A, TP53BP1, TPMT, TPRKB, TPX2, TRAF4, TRIP13, TROAP, TSC22D3, TTC27, TTK, TUBA1A, TUBB3, TUBD1, TWF1, TWSG1, TYMS, UAP1, UBA1, UBA2, UBE2C, UBE2N, UBE2T, UBE2V2, UBR4, UBTD2, UQCC2, UQCC3, UQCC5, UQCR10, UQCRH, USF1, USP11, USP12, UTP15, UTP18, UTP23, VAT1, VDAC1, VDAC3, VGLL4, VKORC1, VKORC1L1, VMP1, VPS18, VPS29, VPS39, VRK1, VXN, WDHD1, WDR26, WDR43, WDR76, WDR89, XPO1, XRCC4, XRCC6, XTBD1, YEATS4, YIPF3, ZBTB18, ZBTB2, ZBTB20, ZBTB40, ZC3H12C, ZDHHC2, ZDHHC20, ZFAND1, ZFYVE27, ZKSCAN1, ZMAT4, ZNF267, ZNF365, ZNF462, ZNF608, ZNF684, ZNG1A, ZNRD2, ZSWIM6, ZW10, ZWILCH, ZWINT, ZYX
Column: CNS-30-e70075-s009.xlsx-RNAseq_Heat_MAP-NAME_Fold_change

Paper: PMC11467166
